Paper: PMC8475523 (part 2 of 2)
Source: Rummagene, which extracts columns of genes from supplementary tables. Genes are given as human symbols even where the study used another organism, and not in the table's order.

Column: jvi.00698-21-s0001.xlsx-Table_S2-Unnamed_9
Genes (922): MOXD1, ITM2A, EPN2, ORMDL3, USP7, HSPA1L, THBD, FAM117A, PTCH1, SHISA2, ARPC2, TGM2, RTN3, TMEM87A, PDCL, SPTBN1, WWC3, MET, CDKN2D, TSPYL4, TLR4, CERK, PTPRJ, MAP3K9, SPCS3, LYPLA1, MFHAS1, STAT3, TSPAN14, RNF125, BTG1, TMEM178A, RNASEH1, PTK2B, PRRG4, UBP1, CLIC4, SCRN1, DPYSL2, LHX8, BBS10, NIPSNAP2, LMO4, SLC7A2, HEBP1, ZNF423, JAK3, GLIS3, TIA1, ZWINT, FECH, ART5, HLA-E, FDX2, GDF15, LYN, USP22, RAC2, HCLS1, ANKLE2, TMEM151A, SLC9D1, USP11, MAN1A1, TSPAN7, SMC2, FBXW7, ZBTB18, PDXDC1, SLCO4A1, GAS7, STX3, FZD1, CCDC167, ALDH1A3, MFSD6, HMGCR, SSR3, RHBDD1, SLC9A6, TSPAN13, FAM234B, DUSP7, SLC35E1, FNIP1, CHN2, HPGD, NOAZFP, SLTM, FBXW11, PMEL, OGFOD2, MECOM, FLRT2, FAM169A, IL4R, SET, WDFY1, PCNX1, CDK5RAP2, ENTPD4, CTCF, ZBTB10, EP300, TPST1, KCTD12, BTF3L4, MAN2A1, INA, SHISAL1, PTP4A1, EXOC3L2, ANKH, TIPE3, DERL1, USP19, CTNND1, MESD, SERPINE2, TM2D3, ZMPSTE24, LSM14A, TMBIM1, CHMP1B, TRIM2, P2RY1, HS3ST6, LPCAT3, EML4, RAB11FIP1, DCTN4, ERMP1, BLMH, LRIF1, HYCC2, FKBP5, TPD52, H2BC21, SPON1, EGLN3, CCDC92, UNC13B, PIK3CB, NANOS1, DCAKD, PITPNC1, GLTP, SLC25A30, NIPA2, RPS6KL1, PALM2AKAP2, ARMCX6, TMEM135, ZNF275, STX16, PIM1, ADM, NR1D2, DOCK4, TNFRSF1B, PLPP3, COL27A1, STARD10, NAA40, CTSC, CAPZB, VPS4B, CRYZ, CORO2B, PTPRH, DAPK1, MAPK8IP2, BCORL1, EPG5, ETS1, STYX, ARF1, RHOBTB1, FRY, NAV2, COPZ1, PCSK9, PDE4D, SERTAD2, SCN1B, HSD17B14, MKRN1, GRID2IP, ERC1, MSN, RBPJ, CD274, MYCBP2, MCM4, PAK1, ST3GAL1, GLOD4, HPCAL4, PLPP7, HMX1, SLC7A4, MOB1B, C1orf115, C17orf100, SH2D3C, NRIP3, SUMO1, SPINK1, MB21D2, RCN2, UPF3A, ETS2, ARNT2, EIF3A, MMGT1, MIDN, AKR1B1, PLXDC2, HNRNPA3, MAP3K10, ELOVL2, CNBP, MAF, MAP4K4, RAB11A, NRN1, KIF13A, TTC9, OLFM1, RBMS1, OARD1, RNF150, NKX6-1, SBK2, SMARCC1, GCNT2, DEPTOR, PICALM, GBA1, CACNA1C, NUS1, HOXD13, GPR4, CAMKV, PTMA, ITGB1, FAM89A, SLC4A4, ZNF697, HECA, SNAP23, CEP41, PLAGL2, SPRING1, CLDN3, RCAN2, PMEPA1, SIRPA, STAT1, VPS11, CALU, B4GALT5, SLC31A1, YWHAQ, IER3IP1, PRR5L, SUV39H2, LCLAT1, RNF149, PSMD11, BOC, ASNS, BCOR, CSPG5, DPH6, VMA22, CNKSR2, HOXD10, UBAC2, SIK3, TLE3, ALS2CL, GLE1, CCDC184, PTPRB, PLEKHM3, HMGCS1, TBC1D9, MAPRE1, RFTN1, NHLRC3, NOLC1, ADNP2, CRB3, PIK3R3, UBE2O, SRXN1, PPIL1, C1QL4, LHFPL6, OCRL, GRAMD1B, SYPL1, ADGRG6, HERC3, CDH2, SSBP3, NOP9, ADAP2, CUL4A, GEMIN7, HOPX, ACLY, TRIM23, ADAM10, AFDN, KIF21B, SLC35A1, TNFRSF11A, PTPRD, LAMP1, LMLN, RHOV, ZNF704, TSLIG3A, LPCAT1, NCK2, GRAMD2A, DENND5B, DAZAP1, BNIP3L, UBR2, PDGFA, CIRBP, FEM1A, ETNK1, IRF6, EFNA1, S1PR1, KITLG, RAB3IL1, PRKCH, UGCG, SLC3A2, DMD, ABR, MEX3D, RNF144B, LAT2, YPEL5, CSNK2A1, CXXC5, KIAA0040, NR3C1, PLEKHA2, CILK1, DNAJA2, KIF1A, ANKS3, RNF114, PHTF2, INHBE, NR5A2, ARHGAP31, PRKX, HSPB8, DOLPP1, NCKAP5L, PDLIM5, HSPA6, HSPA1B, ASPHD1, PCMT1, PDCD7, NCAM1, TADA2B, DGCR2, PTAR1, GAREM2, PLCL1, SLC27A6, TMED2, DDHD2, ACO1, MCU, POMP, TBL1X, ZSWIM9, MTR, RBCK1, SNX4, TUBA4A, LPXN, LURAP1L, FLNB, ZFHX3, ITPK1, HSPA4L, LASP1, IRF9, SPINT1, CYP1B1, IGSF3, CACNA1G, TLE4, UBE3C, CCDC117, CDCA7L, FBXL2, RAPGEF1, WNT11, B3GNT3, MRPS10, SDC4, MYO10, MMAB, ETV1, ZZEF1, VSIG10, GFM1, YTHDF2, JADE2, SLC8A3, ENTREP1, ERRFI1, ATP8B1, ANXA1, ATP6V1G1, SH3TC1, DENR, GIPC2, RANBP6, THRB, ACBD7, ANXA3, FYTTD1, CXCL1, FRMD3, KBTBD2, PELI2, LMNB1, GHDC, HK2, STARD7, SERTAD4, TXNRD1, MEF2C, GNG2, RALGAPB, SVIP, TMED4, RCAN3, SERINC5, MAP2K1, SLC35F2, WDR1, POPDC1, GREM2, STXBP1, APH1B, PROSER1, TENT5C, ZNF827, PHLPP1, SEMA6D, KLF12, RPL36A-HNRNPH2, SLC25A20, SLC67A2, RAB5B, RTN4RL1, STAT5B, SOX11, FCHSD2, GNE, AMD1, RAD18, HID1, KCTD6, CYB561, SHTN1, CORO1C, GFRA1, KCNN1, FLI1, SLC8A1, FAM53C, NPTN, CADM4, ARL1, KCNK5, HAVCR2, ITCH, NACAD, PRDM1, CYP1A1, RAC1, PLEKHB2, ADAT2, IRS2, TMPO, MYORG, SRI, DUSP4, HGSNAT, PGM5, PIK3C2A, ATP6V1C1, BICC1, RALA, EOMES, STX6, FZD8, MFAP3L, RPS6KB1, LIFR, AP1G1, IMPACT, VAMP3, PIK3C2B, WASL, CCND2, MMD, PTPRG, ERI1, FAM3C, SLMAP, CDH4, MCOLN1, TAF11, KCTD10, STX7, WNT7A, PAQR3, COPRS, PDE4A, ADGRL4, ARHGAP19, TOGARAM1, MOCS2, FZD7, ASPNAT, MEGF10, PTP4A2, FIBCD1, KIF26B, NEBL, TM6SF1, SIPA1L2, RAB11FIP4, MSANTD4, MFSD2A, AKAP12, KCNJ4, SWAP70, GPAT4, PLCXD3, DYNLL2, OSBPL3, USP44, ZNF17, PHTF1, ENAH, TRIB3, CSK, RNF6, PSAT1, BEX4, H1-0, CDC42SE1, PSMD5, ABCG4, C17orf58, EFHD1, ZDHHC3, FOXA3, TRIM8, RUFY1, CD24, MIEF1, MLEC, P3H2, CCDC71, RAPGEF3, ATP6AP2, MAMLD1, LYPD3, THBS2, HSPA1A, AQP3, TFCP2, FBXW9, ZCCHC14, CHPF, GSKIP, ZFTA, ETF1, DCAF4, NIF3L1, SERINC3, GATA5, ANTXR2, PCYOX1, COLGALT2, COL13A1, CCNJL, HRK, COPS8, CD55, GNG12, KLHDC2, NRCAM, RAB3B, SDCBP, GFPT2, NAA30, RBM19, MBTPS1, GALNT1, ST6GAL1, PRSS12, MPZL3, ITPKB, MACROH2A2, CNN2, ARID1B, UFC1, MAGT1, LCP1, LSM14B, EXOC2, LITAF, OSBP, ITPRIPL2, MRPL46, PDZD2, SP6, GRAMD1C, CPS1, LDLRAD3, MATN3, TMEM131, PKP1, HDHD2, PCTP, QTRT2, RYK, UBQLN1, NRP1, EPHA4, NET1, SEMA6A, PCDH10, NDNF, ACBD4, NPPC, MBOAT1, PEAR1, DLC1, PIEZO2, TSLIG3B, ELAVL3, SIX1, PDGFB, NR4A2, ASH2L, FKTN, FNBP1L, SLC37A2, ERCC4, ENOSF1, ADRA1B, HPDL, CALCRL, GABARAPL2, RMI2, SLC31A2, STX12, DIMT1, BIK, ATXN1, AGAP1, VMA12, CDKN2B, PARVA, RAB3IP, WIPF1, ADAMTS9, MCM3, CMTM6, SLC35B4, RASSF3, CAPZA2, C6orf47, ELOVL3, MGAT3, WDFY3, PITPNA, POLR3F, RAB31, HDIP1, ADAM9, POLD3, CD40, VPS25, CBX5, ATP1A1, FOSL2, LUZP1, IQGAP1, MTMR9, HAND2, TIE1, UBE2D2, FOS, ARHGEF2, C1orf116, WNK4, TOMM20, CLDN11, ABCG1, GJA1, CRADD, RNF2, XBP1, CREBL2, POGLUT1, DAG1, CEND1, PDS5B, CGN, AHDC1, RTN4, PARN, TFAM, CHMP4C, COL12A1, TRAF6, MTDH, TMEM164, CPM, CELF1, NAGLU, CCNK, PPM1F, ALDH3A2, ARL6IP1, PARG, SLC18B1, VPS36, CLN5, TYMS, CCDC93, SRPK3, COIL, MRPL27, SHROOM2, LYPD6, LAMTOR3, ACAP1, CARD11, FAR2, TP53I11, SLC35A2, DACH1, EEIG1, HOXD8, UPRT, CSGALNACT1, FAM168A, ACSL1, RSPRY1, SECISBP2, INPP5J, TNFRSF21, IL2RB, GLIS2, CUL5, CHAC1, MEX3B, GNPNAT1, MYCBP, RBMS3, GNA13, KRT80, DLGAP3, IQSEC1, C9orf40, ANKRD40, MAGI1, STAU1, TMED10, SOX9, TUBB4A, TMEM150C, BMP2, MALL, RRAGC, LMO2, TMX4, SEMA4D, CPT2, GHITM, WASF1, SLC61A1, COTL1, ANXA4, LIMCH1, SMAP1, MTMR4, NFATC3, YTHDF3, ARPC5, RAI14, LRRC2, ACOX1, ELMOD1, TRIB1, NEFH, TMEM248, RPF2, JARID2, EPAS1, SFMBT2, GPD2, ZDHHC9, CDK5R2, ISM1, PPP2R5A, MYO1B, PTBP3, NEO1, WDR89, MEAF6, ATP1B2, TNRC6A, PRKACB, PCK2, UBIAD1, ELOVL5, RNF168, VAV3, SLC39A14, BEND3, DGKH, RFLNB, TVP23B, XPO7, MMS22L, C18orf54, SLC49A4, IGFBPL1, KIF26A, NUP133, CUL4B, CCDC126, RFC5, DOCK9, HNRNPR, EHBP1, TPK1, HTR7, NEFL, GAL3ST3, KLF5, HUWE1, FAM107B, ATP2A2, CTPS2, ABHD10, NSDHL, RGS2, SPTLC1, EIF1AX, DPYSL5, DSCC1, PRKAG2, CAMK2D, GATA2, PPP3CA, VPS41, TM9SF3, BAMBI, PTPN1, CAMK1, SCD, INPP4A, TOMM5, KLHL15, DOCK5, FAM222A, TACC2, SREK1, TPM3, INHBA, ARFGEF3, STEEP1, KBTBD11, CACNG7, STK4, OGDH, USP30, CLN6, LZIC, NPY, INSIG2, CHST2, CEBPG, UBE2H, ELF3, CSNK1D, LZTS3, PDE1C, PLEKHG6, ERGIC2, NBR1, C19orf38, BICD2, UHMK1, CITED2, STXBP5, SLC6A12

Column: jvi.00698-21-s0001.xlsx-Table_S2-Unnamed_15
Genes (600): ADCY5, MRM2, DNER, ANKRD24, TGFB2, C1orf21, ARHGEF7, GTF2F2, GLRB, GPATCH3, NSMAF, THPO, SYT5, LHX2, ZNF512, SLC30A6, KLF2, BPTF, ACSS1, PTGFR, SLC7A11, SLC38A7, SALL2, PGAM5, RSAD1, CARS1, TMEM98, ABRAXAS2, GAP43, MXRA7, PLK2, PTGIR, RRM2, SPAG16, CCDC50, PLEC, HCK, ST6GAL2, ZNF600, EEF2K, HSPG2, OLAH, AXL, ZNF853, ABLIM1, LY6E, ABCF1, TGFBI, ZSCAN5A, LRFN1, TMEM158, SULT1A1, DNAJA1, EXT1, RLF, SFN, EFEMP1, IMPA2, GRB2, SUCO, ZFP28, ELAVL2, SNAI2, WNT10A, ZFP41, GNB5, SH3PXD2A, SYNJ2, THRA, MEIS1, RAB14, JMY, FXYD5, TAGLN2, TRPC1, DKK3, IGFBP3, TRIB2, APPBP2, MIER3, SERPINB1, WTAP, SUPT6H, AMOTL2, ARHGDIA, SULF1, PYM1, TAC1, PBX3, AJUBA, TMTC3, PKP3, CMTR2, GNAI1, CALHM5, CHM, TARS2, BAG3, STT3B, LEPROTL1, AHR, NPTX2, VWA5A, GPX1, COL3A1, MME, CCNB1IP1, GIPR, MACROH2A1, ADARB1, FRMD6, BRD10, BTN2A1, SLPI, PON2, RPS27, SLC35F3, CETN2, ZNF292, MXRA5, ZFYVE9, RBM3, SCO1, FBLIM1, NMI, STX17, SEPTIN11, PABIR1, ZNF703, TTYH3, ANKRD46, LRRN1, NEDD9, KLHL29, SYT17, ZBED8L, ATP5F1D, MAP4K5, GZF1, ARHGEF25, TM4SF1, GPR137B, SMG8, ATRX, PGM2, SLC1A1, KRT34, GRHPR, ABCB1, NIPAL4, LGALSL, NEXN, EARS2, CALD1, NRP2, ACTG2, PARP6, MT1G, ZNF558, GSTM4, AR, MGLL, CWC22, ACHE, POLI, USP18, A4GALT, SPARC, PDZD4, EIF2AK3, CDK2, RREB1, SPRY1, RAP2C, EGR1, DENND2B, COL18A1, GALNT10, ADAMTS12, OLFM2, FHL1, TDRP, WDR62, ITPR1, RAB10, ARSJ, ALPK3, MBP, PAPSS2, CHRNB1, ANGPT1, KIFBP, RALB, CCBE1, TTI1, ZNF200, PKP2, ZC2HC1C, TSLP, UBLCP1, ARHGAP10, GARNL3, DTX3, STAT4, MCRIP1, IFITM2, EDRF1, TLNRD1, FSCN1, CLDN4, SOX4, THOC2, ADAM19, SHROOM3, DCUN1D2, UBA3, TMA16, TSLIG1, PXDC1, RGMB, GPRC5A, RPS6KA4, EPS8, SYNPO, ATP6V0A1, THRAP3, CDC42EP5, COX6B2, PTP4A3, TAPBP, MT1X, HSP90AA1, BMPR1B, ZFP90, KAT2B, ESYT2, TPST2, DAB2, CRTC2, ERV3-1, NTN4, AHSA1, NTM, PLPPR4, AP1S2, MED18, EDN1, S100A4, UBE2D3, C2CD4C, ATG2A, SBK1, TPM4, TNC, LRPPRC, ALX4, DUSP2, USP25, MTF1, JUP, CNNM1, SULF2, COL6A3, RASGEF1A, NOVA2, PTPN4, TASOR2, ZNF639, PHLDA1, PTGER2, TPM1, CCT2, EN2, NDN, ATP2B4, NUB1, FBXO8, ANO1, NANP, EXTL3, HSPBAP1, TMEM107, GOLGB1, TTC39C, PALB2, COL11A1, GM2A, ZNF865, ZEB1, CERS2, GAS1, TTC17, ITGA4, HDAC1, EMB, VWA8, NT5DC1, SSPN, SHLD2, MEGF6, NKAIN1, TINAGL1, UVRAG, LOX, PRSS8, SYTL2, SLC25A25, TPPP3, ISM2, CEP350, CNKSR3, MAPK8IP1, SLC7A3, DKK1, ATOSB, ST13, ZMAT1, WASHC2C, ZNF518B, CAV1, ZNF365, HOXD9, ENPP1, RNF144A, APBB1IP, SIM1, SACM1L, H1-2, MT1E, KRT19, RAMP1, SLC38A1, FOXC2, IRS1, UPF2, CDHR1, SF3B2, MARCHF9, PLEKHG5, OCLN, ITGA6, DUSP6, AGRN, CCDC127, MAPKAPK5, RHOJ, SCD5, IFT57, POT1, DUSP5, CALCA, CCDC71L, IREB2, PTGER4, OXTR, PDSS2, CLOCK, KIRREL3, SLC5A3, BSPRY, ULBP2, ME1, CTC1, KRT81, GREM1, CHCHD10, EBAG9, RHOD, MFN2, ZBTB41, ZNF425, MYH9, PDE4B, SFRP1, CANT1, CLCNKA, NEK6, H2AC6, AMFR, SPRED3, ZXDA, AK4, GLI2, TNFRSF11B, FAM43A, HMGA2, RAB38, B2M, VOPP1, SMARCE1, UGP2, SUSD5, PCMTD2, S100A10, PRAG1, PTPRN, TSPAN6, IRF8, PKD2, PLGRKT, RCAN1, MIGA1, VPS26C, MYC, CCDC85A, VAT1L, STYK1, NELFCD, ACTB, MDM4, PRPF3, TLE5, KCNE2, AP5B1, RAD50, EPHA2, MED20, RAB8A, ABHD14B, LRP11, TOR4A, EVI5, PANX1, CDKN1C, CFAP43, PALM3, HSPA13, CPE, PALLD, ZNF7, CCP110, FZD3, CDKN1A, HAPLN4, PIGC, RASA3, BEX2, FUT4, POFUT2, TMEM59L, SSTR1, KLHL18, TNFSF9, CILP2, DOK5, LIMA1, LOXL1, SLC17A7, ZNF487, ENOPH1, RAP1GAP, STK32B, NIP7, F2RL1, WIPI2, SOAT1, AFAP1L1, FKBP1A, TMEM170B, IWS1, MYL12A, PELI3, SLC4A11, SLC35F5, PTPN13, NIPAL1, CCND1, TTC33, TUB, SHC1, NOXRED1, AMIGO1, C8orf33, ERGIC1, NHSL1, RDH10, THBS1, PAQR9, SDR16C5, CSTB, FLRT3, AFAP1, LIN52, ZNF584, RAB7A, GATB, KIF17, CLIP3, ASB13, ADD2, AP1S1, APC, MOGS, SDF2, CSRNP2, PLD1, SUPV3L1, FAM167A, HSD17B2, DNAJC5, PITX3, CIRSR, MARCHF4, NTNG1, ANKRD1, PM20D2, RASSF1, F3, ABCA3, ABRACL, FZD4, NAV3, FOXC1, WNT5A, ROBO1, ARHGEF3, TFAP2A, TIMP2, ZNF239, LOXL2, CALM2, DMXL2, SEPTIN7, GINS3, CCN1, GNAI2, DHX40, ERLIN1, ANP32B, ERF, GNG11, RANBP3L, OSGIN2, GATA6, LPAR1, TEX19, PRSS23, PPP4R2, ACP2, TXLNG, CPNE2, IL13RA1, NKX3-2, RFX1, FOXQ1, CCN2, TACO1, BMP7, SPMIP4, CRLF1, NUF2, GTF2A1, DCK, TRNAU1AP, ABHD17C, ERI2, FBLN5, OGFRL1, VASP, MLXIPL, ODAD4, CARD10, DLX4, YKT6, DYRK1B, GPR3, MIA2, SMKR1, PBK, ADAMTS15, HOXA10, KIRREL2, RIN2, ENO3, NUSAP1, QDPR, IL1R1, RSPH9, COL1A2, DENND3, SLC39A9, SEMA4C, TRAK2, ADAM12, USB1, TMX1, RGCC, WNT7B, SEC14L1, KRTAP1-5, KDM5C, AP4E1, BRAP, SOX17, CNIH3, CMTM3, HOXA9, CPOX, GFOD1, ADAMTS1

Column: jvi.00698-21-s0001.xlsx-Table_S2-Unnamed_19
Genes (260): NINJ1, RTN4R, NUP62CL, RARRES2, STK3, COMMD4, CD248, CSDC2, SLC2A6, MRPL12, MX1, DYNLL1, CANX, HPS6, DGKD, PEX2, PTX3, HELZ2, COMP, ZNF358, NRIP1, EMILIN1, SPNS1, GCNT1, ALDH1L2, LGALS3BP, IFIT1, TMEM132A, C1QL1, FBXW2, YIPF4, OASL, IFI30, G2E3, ADRB1, FMNL3, PRSS16, FAM180A, PLEKHF1, MAML3, KBTBD8, PDGFRB, FOXP1, CSNK1G3, C5orf15, SMO, SLC30A4, BAX, FOXO4, COQ8B, LRRC4B, IER5L, COA3, NIBAN1, BRWD3, DEDD2, NAGPA, CHRNB4, RBPMS2, SDHAF1, BST2, FOXA1, C19orf25, IFI6, NFKBIA, SEC31B, TMEM53, LUM, DRAM1, FBXO2, IFI27, TRIM22, DUSP15, RUNDC3B, SDK1, TIAM1, CDC42BPA, C2orf81, ABHD17A, RIMOC1, EREG, FGFR4, ATP6V0E2, AGO2, RGS19, MED13, EXOSC4, ECHS1, TK1, FOXD1, IKBIP, PRSS35, G3BP2, SPOCD1, DENND11, PDIA2, TMEM150A, SPIN4, TP53INP1, THAP7, GCK, FAM43B, IRF2BP1, TEDC1, CCDC43, MCRIP2, CNTRL, HUNK, CREG1, SNX30, ARSI, DLK1, SLAIN1, TMEM128, NAALAD2, MANBAL, PHF21A, SETD7, TAX1BP1, NIN, PAMR1, WFDC1, FSD1, MGARP, EIF4EBP2, CBLL1, LRRC8B, PLSCR3, RAPH1, MPC1, SCAND1, P3H3, BOLA1, GATAD2B, SEPTIN7, PAIP2B, ISG15, TMEM126B, PRKAR2A, KLHL12, F11R, LARP1, TNRC6B, TPGS1, CRMP1, WNT6, TRNP1, ITGB4, CHMP6, KMT5A, TAF4B, GOLGA4, MED16, MMP1, GABBR1, NDRG3, ZNF550, PNRC1, SEPTIN11, CHST12, LRFN3, CEMIP, SERTAD3, FNDC10, CREBBP, CLIC3, BLOC1S2, NUDT14, TMEM129, CELSR2, MRGPRF, MRPL14, JAM2, ATAD2, ZNF593, FOXJ2, AVPI1, CEBPD, IL18, SLC25A22, NSMF, H2AX, CAVIN3, LRRFIP1, YIPF5, CERS6, VLDLR, TMEM11, TANC2, TMEM39A, FOXE1, B4GALNT3, SECTM1, LARS1, KAT8, TIMM29, PROC, SERTAD1, RPUSD1, LSM10, SELENOM, VCPIP1, AURKAIP1, TMCC1, MT2A, EID1, ERC2, UAP1L1, RRAD, CMTM4, C16orf95, UQCRHL, ZNF766, PRRX2, KIAA1671, KREMEN2, ADRA2C, ZNHIT2, IGFBP5, ATXN1L, TUBB6, KLF15, CTSK, CTTNBP2NL, TGFA, ZNF608, SUSD3, HSPB1, ZSCAN29, ARK2N, RYBP, RBSN, NEK7, SSU72, H2AC25, CAMLG, CEBPA, DNAAF11, SLC66A1, PLAU, GFPT1, TMEM121, MRPL18, HSD17B6, DIAPH1, MSRB1, MTFP1, GALNT7, WDR81, AUTS2, IRGQ, PMAIP1, KEAP1, SERPINB7, CCN4, FGD4, PLA2G15, FAM167B, TUBB2A, NKX2-5

Column: jvi.00698-21-s0001.xlsx-Table_S3-Unnamed_1
Genes (108): RAC1, STAT1, VAV3, PDCL, MGAT3, NR3C1, PDGFA, PIK3CB, ANXA3, JAK3, DOCK4, FOS, NPY, BMP2, HEBP1, DLC1, TRIB1, SEMA4D, PTPRG, SLC8A1, NUS1, CHST2, ANXA1, KITLG, S1PR1, TMPO, RALA, FLNB, CXXC5, SDCBP, GLIS2, ITGB1, FNBP1L, NR4A2, LYN, NEO1, RPS6KB1, ADM, EXOC3L2, STX3, SH2D3C, ARHGAP19, PTPN1, DAG1, PPM1F, CNN2, PRKX, EFNA1, PAK1, ELF3, RTN4, WASL, CXCL1, THBS2, CLIC4, ADAM9, PDGFB, STK4, WNT11, SPINT1, CDH2, PTK2B, STAT3, STX6, HTR7, IQGAP1, WASF1, TNFRSF1B, TLR4, HCLS1, ARPC2, GCNT2, GNA13, SIRPA, DEPTOR, PPP3CA, HOXD10, TGM2, NRP1, PTPRJ, DACH1, MTDH, SDC4, CD40, PIM1, TPM3, LASP1, RAC2, NDNF, NCAM1, LIFR, CORO1C, PIK3C2B, RAB11FIP1, NFATC3, TNFRSF11A, ETS1, PTP4A1, LCP1, SOX9, THBD, GDF15, CITED2, PIK3C2A, MAP2K1, MET, DPYSL2, ADAM10

Column: jvi.00698-21-s0001.xlsx-Table_S3-Unnamed_9
Genes (15): SDC4, CORO1C, GNG12, CTNND1, DLC1, TGM2, PTPRJ, GNG2, MAGI1, PAK1, MAP4K4, PPM1F, LIMCH1, NRP1, RAC1

Column: jvi.00698-21-s0001.xlsx-Table_S4-Unnamed_1; jvi.00698-21-s0001.xlsx-Table_S4-Unnamed_8
Genes (73): PPP3CA, NCAM1, HCLS1, STAT3, STX3, ANXA3, CNN2, RPS6KB1, FNBP1L, TNFRSF1B, NR3C1, SEMA4D, ANXA1, IQGAP1, WASF1, FLNB, ARPC2, RTN4, NUS1, SDCBP, ETS1, THBS2, DPYSL2, SPINT1, PPM1F, LYN, DAG1, PTPRJ, DLC1, ADAM9, PDCL, KITLG, FOS, ADM, MAP2K1, PTPN1, PAK1, MTDH, STK4, RAC1, CD40, TMPO, MET, LCP1, SLC8A1, LASP1, NEO1, STAT1, ITGB1, DOCK4, WASL, PIK3C2B, CDH2, SDC4, GNA13, CORO1C, RAB11FIP1, TGM2, ADAM10, CLIC4, TPM3, GDF15, STX6, PIK3C2A, RAC2, RALA, HEBP1, PTPRG, PTK2B, NRP1, SIRPA, LIFR, ARHGAP19
